Gene lists read by software from the paper's tables and supplementary files (Rummagene). Names were converted to human gene symbols, whatever the organism studied; row order is not kept.

Genes (19): IRF9, PSMA6, VAMP5, USP18, MX1, MX2, ISG20, CXCL10, PSMA3, BST2, IFIT2, TRAFD1, IFIT5, IFIT1, RIGI, IFIT3, PSME2, IRF1, IFIH1
Column: nihms-1839162.nxml--Gene_protein_abbreviation
Caption: infected with MARV and EBOV, compared to noninfected cells, in our previous study (31), **Table 1**  Bat innate immune genes transiently overexpressed in the present studyIFNA, IFNαIFNB, IFNβIFNG, IFNγIFNL, IFNλIFIT1IFIT2IFIT3IFIT5MX1MX2IRF1IRF9DDX58CXCL10ISG20USP18PSMA3PSMA6PSME2BST2IFIH1TRAFD1VAMP5

Paper: PMC9555311
